Gene lists read by software from the paper's tables and supplementary files (Rummagene). Names were converted to human gene symbols, whatever the organism studied; row order is not kept.

Genes (11): EP300 EZH2 HDAC1 HDAC2 KAT6A KAT6B KDM4C KMT2A KMT2C NSD1 PRDM2
Column: ijms-11-02715.nxml--Gene
Caption: [92,99]. Collectively, all three enzymes ensure proper DNA methylation patterns [95,99]. DNA methylation (see **Table 3**)  The epigenetic impact of dysregulated DNA methylation on gene expression and human cancersAPCARBRCA1CDH1CDH13CDKN2A/p16COX2CPBP1DAPK1DKK1DNMT1DNMT3bE-cadherinEREXT1FATGATA4GATA5GSTP1HIC1HOXA9hMLH1ID4IGFBP3Lamin A/CLKB1/STK11MBD1MBD2MBD3MBD4MeCP2MGMTMLH1NORE1Ap14ARFp15p15INK4bp16INK4ap73PRPRLRRARβ2RASSF1ARbRIZ1SFRP1SLC5A8SOC1SOC3SRBCSYKTHBS1TMS1TPEF/HPP1TSHRVHLWIF1WRN

Paper: PMC2920563
